Paper: PMC9321776
Source: Rummagene, which extracts columns of genes from supplementary tables. Genes are given as human symbols even where the study used another organism, and not in the table's order.

Column: pgen.1010316.s011.xlsx-S1-S1_Table_F_classes_and_corresponding_chemosensory_arrays_visualized_by_Cyro-EM
Caption: auxiliary component(s) and specific types of chemoreceptors (see updated information of ref. 2 in **S1 Table**)  F classes and corresponding chemosensory arrays visualized by Cyro-EM.(XLSX)  Click here for additional data file
Genes (11): A1CF ATP5PF F10 F11 F12 F2 F3 F5 F7 F8 F9
